Source: Rummagene, which extracts columns of genes from supplementary tables. Genes are given as human symbols even where the study used another organism, and not in the table's order.

Genes (15): DNAJC2, GTF2F1, LMNA, NSD2, RNF19B, RNF20, RPS6KA1, RPS6KA3, SETD1A, SLBP, SP100, TAF3, TCOF1, ZNF217, ZNF384
Column: ppat.1004993.s007.xls-Sheet1-Gene_Name
Caption: used for cloning of the target sequences chosen are included in the supplemental material (**S1 Table**)  List of primers used to clone gRNAs for CRISPR screening.(XLS)  Click here for additional data file

Paper: PMC4489790
